Paper: PMC9620472
Source: Rummagene, which extracts columns of genes from supplementary tables. Genes are given as human symbols even where the study used another organism, and not in the table's order.

Column: NIHMS1758595-supplement-Supplementary_Information.docx-6-Gene_Symbol
Caption: To facilitate implementation of these approaches, detailed methods and reagent information are in the **supplementary information**
Genes (156): CPVL, MRPS17, ANKRD1, PXMP2, MYL9, MTIF3, LTF, HRNR, MRPL21, MYH9, OXA1L, DSG1, RPS21, RPL38, RPF2, MRPL19, NSDHL, NT5C1A, TPM1, PSMD6, MRPL9, METTL17, FHL1, LGALS3BP, NDUFA8, GOT1, EEFSEC, ACTR10, APLP2, SAA1, LRP1, FABP5, MIMS2, RPL30, CES1, ARPC5L, SORBS2, ANKRD2, ITIH2, YWHAG, CCT3, GC, CALML5, CHMP4B, LACTB2, CASP14, MYL6, MAP3K20, PTDSS1, RPL3L, NEDD8, RPS10, TCAP, RPL18, SLC27A6, ARPC1A, PGM5, CRYM, DNAJC10, LYPLA2, AGRN, MRPL45, RPL5, PTGDS, RPL13, FN1, ENDOG, FASTKD3, RPL23, EFTUD2, NUCB2, RPL17, C4BPA, COL18A1, PSMD1, PDK3, HMGCS2, RPL13A, MRPS24, RPL36, CRIP2, DSC1, FSTL1, TUBA4A, JUP, COL28A1, PROS1, CPNE1, LGALS3, SERPINB12, THSD4, ORM1, HEXB, AIG1, ISCA1, CYB5R1, APOA1, GOLIM4, NCAM1, GLIPR2, SYNPO2, GBE1, TAPBPL, PYGM, MRPL1, RPL15, HBA1, VPS26B, ATP11A, SUN1, CTNNB1, XIRP2, RTN4, MRPL20, THBS1, PPP1CB, DSP, DCD, RPL24, EOGT, ACTR2, ME2, OXCT1, PSMD7, C4orf54, HSP90AA1, MFGE8, ABAT, ATP1A2, CLU, FLNC, ALAS1, CD55, CSRP3, FLG2, PCGF5, ALG6, RPL3, FLII, MYH11, THNSL1, LDB3, ARL6IP5, AHSG, OGDHL, MRPL43, PCBP2, UGP2, CHMP3, GALNT17, TCP1, SLC4A3, LCLAT1, MGLL, DNAJA4, CHDH
